Paper: PMC11788339
Source: Rummagene, which extracts columns of genes from supplementary tables. Genes are given as human symbols even where the study used another organism, and not in the table's order.

Column: DataSheet2.xlsx-Table_S5-gene
Genes (878): A2M, A4GALT, ABCD4, ABHD17A, ABL2, ABLIM3, ACACB, ACE, ACKR1, ACTN1, ACTN4, ACVRL1, ADAM15, ADAMTS1, ADAMTS4, ADAMTS6, ADAMTS7, ADAMTS9, ADAMTSL2, ADARB1, ADCY4, ADD1, ADGRF5, ADGRG1, ADGRL2, ADGRL4, ADM5, AFAP1, AFAP1L1, AFDN, AGRN, AIF1L, AKT3, ALPK3, ALPL, AMOTL1, ANGEL1, ANGPT2, ANGPTL2, ANKRD40, ANKRD50, ANKRD65, AOC3, APBB2, APLN, APLNR, APOLD1, APP, AQP1, ARAP3, ARHGAP23, ARHGAP29, ARHGAP31, ARHGEF12, ARHGEF15, ARHGEF7, ARL15, ARL2, ARRB1, ASAP1, ASB9, ATN1, ATOH8, ATOX1, ATP11A, ATP11C, ATXN3, AVPR2, BCAM, BCAP29, BCAR1, BCL6B, BCR, BDKRB2, BMPR2, BTBD3, BTNL9, C1orf115, C1orf54, C2CD4B, C5orf24, CADPS2, CALCRL, CAMSAP2, CAPNS1, CARD10, CARD6, CARD8, CASKIN2, CAV1, CAV2, CAVIN1, CAVIN2, CAVIN3, CCDC3, CCDC50, CCDC85B, CCL14, CCL23, CCM2L, CCN1, CCND1, CCNY, CD109, CD200, CD320, CD34, CD36, CD40, CD59, CD81, CD9, CD93, CDA, CDC37, CDC42BPB, CDH13, CDH24, CDH5, CDK2AP1, CDYL2, CEP112, CEP68, CETP, CFAP20, CFI, CHST1, CHSY1, CLDN15, CLDN5, CLEC14A, CLEC1A, CLEC3B, CLIC2, CLIC4, CLSTN3, CMIP, CNKSR3, CNN3, CNTNAP3B, COL13A1, COL15A1, COL18A1, COL21A1, COL4A1, COL4A2, COLGALT1, COX7A1, CPD, CPLX1, CPNE2, CPNE8, CPXM2, CRACDL, CRIM1, CRIP2, CRK, CRYBG3, CSGALNACT1, CSNK1E, CSRP2, CTNNA1, CTNNAL1, CTNNB1, CTNND1, CTTN, CTTNBP2NL, CX3CL1, CXCL12, CYB5D2, CYB5R3, CYTL1, CYYR1, DAAM1, DAB2IP, DBN1, DCHS1, DENND11, DENND5A, DFFA, DGKH, DHRS7B, DIPK1B, DIPK2B, DISC1, DIXDC1, DLC1, DLL4, DNM3, DOC2B, DOCK1, DOCK4, DOCK6, DOCK9, DPYSL2, DPYSL3, DUSP23, DUSP6, DUSP7, DYNC1LI2, DYSF, EBF1, EBF3, ECE1, ECSCR, EDN1, EFNA1, EFNB1, EFNB2, EGFL7, EHD2, EHD3, EHD4, EID1, ELFN1, ELK3, ELK4, ELMO1, EMCN, EML1, EML3, EMP1, EMP2, ENDOD1, ENG, ENPP2, ENTPD1, EOGT, EPAS1, EPB41L4A, EPHA4, EPHB4, ERF, ERG, ESAM, ESM1, ETS1, ETS2, EVA1B, EVA1C, EXOC3L1, EXOC3L2, F2RL3, F8, FABP4, FABP5, FAM107A, FAM110D, FAM167B, FAM171A1, FAM171B, FAM219A, FAM241A, FAM43A, FBXL7, FBXO31, FCN3, FDPS, FERMT2, FES, FEZ2, FGD5, FGD6, FHOD1, FILIP1, FJX1, FKBP1A, FKBP9, FLI1, FLNB, FLOT1, FLT1, FLT4, FMNL3, FNBP1L, FOXC1, FRMD4A, FRY, FSCN1, FSTL1, FZD4, FZD6, GABBR1, GABRD, GALNT18, GARRE1, GAS2L1, GAS6, GASK1B, GBP4, GDPD5, GFOD1, GFOD2, GIMAP1, GIMAP4, GIMAP6, GIMAP7, GIMAP8, GIPC3, GIT1, GJA1, GNA11, GNAI2, GNAQ, GNAS, GNB1, GNG11, GPR146, GPR161, GPR4, GPRC5B, GRAMD1A, GRAP, GRB10, GRPEL2, GSN, GUK1, HAPLN3, HDAC7, HDGFL3, HECW2, HEG1, HES1, HEY1, HHEX, HIP1, HIPK3, HLX, HMBOX1, HOXB3, HOXB4, HOXD1, HOXD8, HOXD9, HPCAL1, HRCT1, HRH1, HSPA12B, HSPG2, HTRA1, HYAL2, ICA1, ICAM1, ICAM2, ID1, ID3, IFI27, IFI44L, IFITM2, IFITM3, IGFBP4, IGFBP7, IL33, IL3RA, IL6ST, INHBB, INKA1, INPP1, INPP5A, INSR, IPO11, IQCJ-SCHIP1, IQSEC1, ITGA10, ITGA5, ITGA6, ITGA9, ITGB1, ITM2A, ITPKB, ITPRID2, ITPRIP, JAG1, JAG2, JAM2, JAM3, JCAD, KANK3, KAT2A, KBTBD2, KCNC4, KCNN3, KCTD10, KCTD15, KDR, KIAA1671, KIF13A, KIF17, KIF1C, KIF26A, KIFC3, KL, KLF11, KLF2, KLF7, KLF9, KLHL3, KLHL5, KTN1, LAMA4, LAMA5, LAMB1, LAMB2, LAMC1, LAPTM4B, LATS2, LCN6, LDB2, LDLRAD3, LEF1, LEPR, LEPROT, LHX6, LIFR, LIMCH1, LIMS2, LMBR1, LMCD1, LMO2, LPAR6, LRCH1, LRP6, LRRC32, LRRC70, LRRC8A, LRRC8C, LUZP1, LYL1, MACF1, MADCAM1, MAGI1, MALL, MANSC1, MAP1B, MAP1S, MAP3K11, MAP3K3, MAP3K6, MAP4K4, MAPK11, MAPK12, MAPK3, MARCKSL1, MAST4, MATN2, MCAM, MCF2L, MCTP1, MECOM, MEF2A, MEF2C, MEOX1, MEOX2, MFAP3, MFNG, MGLL, MGMT, MGP, MGST2, MID1, MIER2, MLKL, MMP15, MMP28, MMRN1, MMRN2, MOB2, MPDZ, MPRIP, MPZL2, MRPL17, MRPL33, MRTFB, MSN, MSX1, MTCL2, MTUS1, MYCT1, MYH9, MYO10, MYO1B, MYO1C, MYRIP, NAA38, NACC2, NAV2, NCKAP1, NCOA7, NDRG1, NDST1, NDUFA8, NECTIN2, NEDD4, NEDD9, NES, NEURL1B, NFE2L1, NFIA, NFIB, NHERF2, NHSL2, NIBAN2, NKX2-3, NLK, NOD1, NOL4L, NOS3, NOSTRIN, NOTCH1, NOTCH4, NOVA2, NOX4, NPDC1, NPR1, NR2F2, NR5A2, NRGN, NRN1, NRP1, NRP2, NT5E, NTAN1, NUAK1, NUDT14, NUDT3, NXN, NYNRIN, OAF, OLFM1, OLFML2A, OSBPL10, P2RY6, PACS2, PALD1, PALMD, PARVB, PBX2, PCDH1, PCDH12, PCDH17, PCGF2, PDCL, PDE10A, PDE2A, PDE8A, PDGFB, PDLIM1, PDLIM5, PEA15, PEAR1, PECAM1, PGF, PGM2L1, PGM5, PGS1, PHACTR2, PHACTR4, PHLDB2, PICALM, PIEZO1, PIK3C2A, PIK3C2B, PIK3R3, PINK1, PIP4K2B, PIP5K1C, PIR, PITPNC1, PITPNM2, PKIG, PKN1, PKN3, PKP4, PLA1A, PLCB1, PLCB4, PLCG1, PLEKHA1, PLEKHG1, PLEKHG5, PLK2, PLPP1, PLPP3, PLS3, PLVAP, PLXNA2, PLXND1, PMEPA1, PML, PNP, PODXL, PON2, PPFIA3, PPFIBP1, PPIC, PPM1F, PPP1R13B, PPP1R9B, PPT2, PRCP, PREX2, PRKACA, PRKAR1B, PRKCE, PRKD2, PRKD3, PROS1, PRRG1, PRSS23, PRXL2A, PSMB5, PTBP2, PTK2, PTMS, PTP4A3, PTPN12, PTPN14, PTPRB, PTPRG, PTPRM, PTPRN2, PTTG1IP, PXDN, PXN, QKI, RAB11A, RAB11FIP3, RAB11FIP5, RAB13, RAI14, RALB, RALGAPA2, RAMP2, RAMP3, RAPGEF2, RAPGEF3, RAPGEF4, RAPGEF5, RARG, RASA4, RASAL2, RASGRF2, RASGRP3, RASIP1, RASSF9, RBMS2, RBP5, RBP7, RBPMS, RCAN1, RDX, RFLNB, RGCC, RGL2, RGS12, RGS3, RHOB, RHOC, RHOJ, RIMKLB, RIN2, RIPOR1, RNASE1, RND1, RNF144A, RNF145, ROBO1, ROBO4, ROCK2, ROM1, RPGR, RPS6KA2, RSU1, RUNDC3B, RUSC2, S100A13, S100A16, S100A3, S1PR1, SAMD4A, SASH1, SAV1, SCARF1, SEC14L1, SELE, SELENON, SELENOW, SELP, SEMA3F, SEMA4C, SEMA6A, SEMA6B, SEMA6C, SEPTIN10, SERPINE1, SERPINH1, SH2B3, SH2D3C, SH3BP5, SH3GL1, SH3TC1, SHANK3, SHC1, SHC2, SHE, SHROOM4, SIN3B, SIPA1L2, SLC14A1, SLC29A1, SLC35G2, SLC41A1, SLC44A2, SLCO2A1, SMAD1, SMAD5, SMAD6, SMAD9, SMURF2, SNAI1, SNCG, SNED1, SNRK, SNTB2, SOCS2, SOCS3, SORBS2, SOS1, SOX13, SOX17, SOX18, SOX4, SOX7, SPARC, SPARCL1, SPNS2, SPRY1, SPRY4, SPTAN1, SPTBN1, SPTBN5, SPTLC2, SRGAP2, SSH1, ST3GAL2, ST6GALNAC3, STAB1, STARD13, STARD8, STARD9, STC1, STC2, STING1, STOM, STRN4, STXBP1, SULF2, SUN1, SVIL, SWAP70, SYBU, SYCE1L, SYNE3, SYNPO, SYPL1, TACC1, TAF1C, TAL1, TAMALIN, TANC1, TAOK2, TBC1D1, TBCD, TBKBP1, TBXA2R, TCEA2, TCEAL4, TCF4, TCF7L1, TCIM, TCN2, TDRP, TEAD2, TEAD4, TECPR1, TEK, TGFBR2, TGFBR3, TGM2, THBD, THBS1, THSD1, THSD7A, TIE1, TIMP3, TINAGL1, TIPE1, TJP1, TLE2, TLL1, TLNRD1, TM4SF1, TM4SF18, TMCC3, TMEM109, TMEM150C, TMEM184B, TMEM204, TMEM233, TMEM255B, TMEM273, TMEM44, TMEM88, TMOD2, TMTC1, TNFAIP1, TNFRSF10D, TNFRSF1A, TNFSF10, TNK2, TNS2, TP53I11, TPM4, TRIM47, TRIO, TRIOBP, TSC22D1, TSHZ1, TSHZ2, TSPAN12, TSPAN13, TSPAN14, TSPAN18, TSPAN4, TSPAN6, TSPAN7, TSPAN9, TTC28, TUBB6, UACA, UBTD1, UCK2, UNC119B, UNC5B, UPP1, USHBP1, USP31, UTRN, VAMP3, VAMP5, VASH1, VAT1, VEGFC, VGLL4, VWA1, VWF, WASF2, WWC2, WWC3, WWTR1, YBX3, YES1, YPEL2, ZBTB20, ZBTB46, ZDHHC8, ZEB1, ZFTA, ZNF281, ZNF358, ZNF366, ZNF385D, ZNF423, ZNF436, ZNF462, ZNF467, ZNF521, ZNF532

Column: DataSheet2.xlsx-Table_S6-gene; DataSheet2.xlsx-Table_S7-gene
Genes (35): ACKR3, ADM, AKAP12, ANGPTL4, BGN, CAV1, CAVIN1, CAVIN3, COL5A1, CSRP2, DCN, EFNA1, F3, FOS, HDLBP, IER3, IGFBP3, JUN, MYH9, NDRG1, NDST1, PAM, PDGFB, PFKL, PGF, PPP1R15A, SDC2, SELENBP1, SERPINE1, SLC2A3, SRPX, STC1, TGM2, VEGFA, WSB1

Column: DataSheet2.xlsx-Table_S8-Name
Genes (7): AKAP12, CAV1, DCN, EPAS1, MYH9, NDST1, VWF
